Gene lists read by software from the paper's tables and supplementary files (Rummagene). Names were converted to human gene symbols, whatever the organism studied; row order is not kept.

Genes (138): ADAM10 ADRB3 AKT1 AR ARHGEF28 BCAR3 BCL6 BCR BHLHE40 BMP7 BRD2 C5 CCAR2 CCL5 CCR7 CD28 CD4 CD40 CD40LG CD44 CD55 CHRNA1 CITED2 CNTF CXCL12 CXCR4 CYSLTR2 DGCR8 DICER1 DLG1 DROSHA E2F1 E2F4 EBF1 EFNA1 EIF2AK2 EIF2S1 EIF4E ELF4 ERBB2 ERBB3 ERG FAIM2 FAS FGF2 FLT3LG FOXO1 FOXO3 FOXO4 FYB1 GABPA GATA1 GATA3 GNA12 GNRH1 GPS1 GRHL2 HDAC5 HGF HIC1 HNRNPD HOXA9 IFNE IFNG IFNK IL10 IL15 IL2 IL3 IL4 IL6 IL7 INSR ITGAL JAG1 KITLG KLB KLF4 KRAS LEP LY75 MAPK8 MAPKAP1 MMP14 MTOR MYC MYCN MYOD1 NDUFAB1 NODAL NPAS2 NR3C2 NRF1 OSM PAX6 PLK1 POMC PRDM1 PRKD1 PSEN1 PTP4A2 RAP1GAP RASGRF1 RTKN SDC2 SEMA4D SHOX SIN3A SMARCB1 SMARCC1 SNCB STAT3 STAT4 TCOF1 TGFB1 TLR4 TMBIM6 TNF TNFSF10 TNFSF11 TNFSF14 TNFSF15 TP53 TP63 TP73 TRAF2 TRAF3 TREM2 TRRAP TWIST1 UBP1 USP2 VEGFA XBP1 YWHAQ YY1 ZAP70 ZNF326
Column: 1297-9716-44-93-S13.xlsx-Upstream_regulators_table_2013-Upstream_Regulator
Caption: beta 1 (TGFB1), CD3, and microRNAs miR-30c-5p, miR-155-5p and miR-124-3p (Table 2, Additional file **13**)  Additional file 13List of target molecules for predicted upstream regulators of differential expression after vaccination as determined by IPA analysis. The file provides a list of predicted upstream regulators obtained by IPA analysis from the data set of differentially expressed genes. In addition, for all upstream regulators, all respective differentially expressed target genes are indicated  Click here for file

Genes (12): BRD2 CD28 CD40LG E2F1 HOXA9 IL2 MYCN SHOX SMARCC1 TGFB1 TMBIM6 YWHAQ
Column: 1297-9716-44-93.nxml--Upstream_regulator
Caption: oncogene (neuroblastoma derived, MYCN), the T cell receptor complex TCR, the CD40 ligand (CD40LG), CD**2**  List of the 20 most significant upstream regulators identified as involved in gene regulation after vaccination as determined by IPA analysismiR-30c-5p (and other miRNAs w/seed GUAAACA)MYCNTCRmiR-155-5p (miRNAs w/seed UAAUGCU)CD40LGCD28mir-210E2F1miR-124-3p (and other miRNAs w/seed AAGGCAC)HOXA9IL2CD3miR-291a-3p (and other miRNAs w/seed AAGUGCU)SMARCC1YWHAQSHOXTGFB1FSHTMBIM6miR-17-5p (and other miRNAs w/seed AAAGUGC)

Paper: PMC3851820
